Paper: PMC2990681
Source: Rummagene, which extracts columns of genes from supplementary tables. Genes are given as human symbols even where the study used another organism, and not in the table's order.

Column: v1.xml-Table_2-Unnamed_0
Genes (9): PTPRC MPO CXCL1 CXCR1 CXCR2 IL6R CCL5 IL1R1 MT-CO2
